Paper: PMC10776601 (part 23 of 47)
Source: Rummagene, which extracts columns of genes from supplementary tables. Genes are given as human symbols even where the study used another organism, and not in the table's order.

Column: 41598_2024_51427_MOESM2_ESM.xlsx-8_ShScr_TMZ_Jensen_Enrichr-Unnamed_487
Caption: DMSO and shMfn1 TMZ cells, respectively, detected in three replicates per condition (Supplementary Dataset **S1**)  Supplementary Dataset S1
Genes (17): ATP6V1C1, CCT7, CLTB, COPA, FARSB, GPC6, LAMC1, MYH10, PAK2, PFAS, PPT1, PRDX5, RDX, SPTBN1, TOLLIP, TUFM, VCP

Column: 41598_2024_51427_MOESM2_ESM.xlsx-8_ShScr_TMZ_Jensen_Enrichr-Unnamed_488
Caption: DMSO and shMfn1 TMZ cells, respectively, detected in three replicates per condition (Supplementary Dataset **S1**)  Supplementary Dataset S1
Genes (17): CTSA, DCPS, DDX5, GPC6, GPI, H3-3A, HNRNPD, IMPA1, PAK2, PFAS, PLA2G15, PPT1, PRDX4, SPTBN1, TSG101, YARS1, YBX1

Column: 41598_2024_51427_MOESM2_ESM.xlsx-8_ShScr_TMZ_Jensen_Enrichr-Unnamed_489
Caption: DMSO and shMfn1 TMZ cells, respectively, detected in three replicates per condition (Supplementary Dataset **S1**)  Supplementary Dataset S1
Genes (17): CCT5, CTSA, DCPS, ELAVL1, FDPS, GPC6, HNRNPD, IMPA1, NDRG3, PA2G4, PPP4C, PPT2, PROCR, PSMD12, PYGB, TIMP1, VASP

Column: 41598_2024_51427_MOESM2_ESM.xlsx-8_ShScr_TMZ_Jensen_Enrichr-Unnamed_490
Caption: DMSO and shMfn1 TMZ cells, respectively, detected in three replicates per condition (Supplementary Dataset **S1**)  Supplementary Dataset S1
Genes (17): CCT4, CCT5, CLTC, COPA, DCPS, HGS, HSPA4, LMNB1, NUDC, PPT2, PRDX1, PRDX6, PSMD14, SERPINI1, TIMP1, VASP, VAT1

Column: 41598_2024_51427_MOESM2_ESM.xlsx-8_ShScr_TMZ_Jensen_Enrichr-Unnamed_491
Caption: DMSO and shMfn1 TMZ cells, respectively, detected in three replicates per condition (Supplementary Dataset **S1**)  Supplementary Dataset S1
Genes (17): ANXA1, CBR3, CCT4, CCT5, CLTB, DNAJB11, GNG12, HNRNPC, HNRNPL, MSN, NUDC, PSMD13, RBM3, SERPINH1, SERPINI1, TSG101, VAT1

Column: 41598_2024_51427_MOESM2_ESM.xlsx-8_ShScr_TMZ_Jensen_Enrichr-Unnamed_492
Caption: DMSO and shMfn1 TMZ cells, respectively, detected in three replicates per condition (Supplementary Dataset **S1**)  Supplementary Dataset S1
Genes (17): ANXA1, CASP8, CBR3, CCT4, DDX1, EHD1, EOGT, GAR1, GGH, GNG12, GPI, HNRNPC, PAICS, PFAS, PSMD11, TPI1, TSNAX

Column: 41598_2024_51427_MOESM2_ESM.xlsx-8_ShScr_TMZ_Jensen_Enrichr-Unnamed_493
Caption: DMSO and shMfn1 TMZ cells, respectively, detected in three replicates per condition (Supplementary Dataset **S1**)  Supplementary Dataset S1
Genes (17): ANXA4, CA6, CBR3, COPB1, DERA, DYNC1H1, EIF2S2, GPI, HNRNPK, IMPA1, MYADM, PAICS, PSMD14, PYGB, S100A10, TPI1, TSNAX

Column: 41598_2024_51427_MOESM2_ESM.xlsx-8_ShScr_TMZ_Jensen_Enrichr-Unnamed_494
Caption: DMSO and shMfn1 TMZ cells, respectively, detected in three replicates per condition (Supplementary Dataset **S1**)  Supplementary Dataset S1
Genes (17): ANXA4, ANXA5, BST2, BTF3, CMPK1, DERA, DYNC1H1, EHD4, EIF2S1, FBLN1, NPM1, PSMD13, PYGB, TIMP1, TINAGL1, TSNAX, YWHAH

Column: 41598_2024_51427_MOESM2_ESM.xlsx-8_ShScr_TMZ_Jensen_Enrichr-Unnamed_495
Caption: DMSO and shMfn1 TMZ cells, respectively, detected in three replicates per condition (Supplementary Dataset **S1**)  Supplementary Dataset S1
Genes (16): ANXA5, ARPC1B, BST2, DDX1, DYNC1H1, GLRX3, GRHPR, NDRG1, NQO2, NUDC, NUTF2, PLAA, RPS26, ST13, TCN2, TINAGL1

Column: 41598_2024_51427_MOESM2_ESM.xlsx-8_ShScr_TMZ_Jensen_Enrichr-Unnamed_496
Caption: DMSO and shMfn1 TMZ cells, respectively, detected in three replicates per condition (Supplementary Dataset **S1**)  Supplementary Dataset S1
Genes (16): ANXA1, ARPC1B, CCT6A, CLTC, CMPK2, COPB1, DCXR, GCLC, MCAM, NQO2, NUTF2, PLD3, RPS26, SERPINB8, SORT1, TOLLIP

Column: 41598_2024_51427_MOESM2_ESM.xlsx-8_ShScr_TMZ_Jensen_Enrichr-Unnamed_497
Caption: DMSO and shMfn1 TMZ cells, respectively, detected in three replicates per condition (Supplementary Dataset **S1**)  Supplementary Dataset S1
Genes (16): ACACA, ARPC1A, CAD, CAPRIN1, CCT6A, CLTC, PPIB, PPT1, PTGES3, RDX, RPS25, SDCBP, SERPINB8, SORT1, TCP1, TPI1

Column: 41598_2024_51427_MOESM2_ESM.xlsx-8_ShScr_TMZ_Jensen_Enrichr-Unnamed_498
Caption: DMSO and shMfn1 TMZ cells, respectively, detected in three replicates per condition (Supplementary Dataset **S1**)  Supplementary Dataset S1
Genes (17): ANXA4, AP2B1, ARPC1A, ATP6AP2, CLTB, GNAS, H3-3A, HNRNPD, MYH14, PLIN3, PTGES3, RPS25, RTN4, STAM2, TCP1, TF, TTC1

Column: 41598_2024_51427_MOESM2_ESM.xlsx-8_ShScr_TMZ_Jensen_Enrichr-Unnamed_499
Caption: DMSO and shMfn1 TMZ cells, respectively, detected in three replicates per condition (Supplementary Dataset **S1**)  Supplementary Dataset S1
Genes (16): ANXA5, ATP6V1H, CLTA, CNN3, PA2G4, PLIN3, PPID, PPT2, PYGM, RPS28, RPS3A, SORBS1, TF, TKT, TTC1, UBA1

Column: 41598_2024_51427_MOESM2_ESM.xlsx-8_ShScr_TMZ_Jensen_Enrichr-Unnamed_500
Caption: DMSO and shMfn1 TMZ cells, respectively, detected in three replicates per condition (Supplementary Dataset **S1**)  Supplementary Dataset S1
Genes (16): ATP6V1A, CNN2, GART, H4C1, MAN2B1, MYH11, NUTF2, PFAS, PPP1CA, PPP2R5D, PRDX6, PYGM, RPS28, SERPINI1, SORBS1, TKT

Column: 41598_2024_51427_MOESM2_ESM.xlsx-8_ShScr_TMZ_Jensen_Enrichr-Unnamed_501
Caption: DMSO and shMfn1 TMZ cells, respectively, detected in three replicates per condition (Supplementary Dataset **S1**)  Supplementary Dataset S1
Genes (17): AKR1B10, AXL, BLMH, CKAP5, CSRP1, DDX6, ENG, GART, H4C1, HNRNPC, PDCL3, PFAS, PPP1CA, PPP5C, RPRD1B, SDCBP, SERPINB8

Column: 41598_2024_51427_MOESM2_ESM.xlsx-8_ShScr_TMZ_Jensen_Enrichr-Unnamed_502
Caption: DMSO and shMfn1 TMZ cells, respectively, detected in three replicates per condition (Supplementary Dataset **S1**)  Supplementary Dataset S1
Genes (16): AHNAK, AKR1B10, ATP6V1D, CALM3, CSRP1, DNM2, DPP7, ENG, GPI, HNRNPK, IMPA1, NEDD4, PDCL3, RTN3, TCP1, UBE2K

Column: 41598_2024_51427_MOESM2_ESM.xlsx-8_ShScr_TMZ_Jensen_Enrichr-Unnamed_503
Caption: DMSO and shMfn1 TMZ cells, respectively, detected in three replicates per condition (Supplementary Dataset **S1**)  Supplementary Dataset S1
Genes (17): AHNAK, ANXA6, CALD1, CALM3, GALK2, GRB2, HNRNPA2B1, IDI1, IMPA1, MYH10, NEDD4, PLIN3, PYGB, RCN1, RPL10, TCN2, TJP2

Column: 41598_2024_51427_MOESM2_ESM.xlsx-8_ShScr_TMZ_Jensen_Enrichr-Unnamed_504
Caption: DMSO and shMfn1 TMZ cells, respectively, detected in three replicates per condition (Supplementary Dataset **S1**)  Supplementary Dataset S1
Genes (17): ACAA2, ADI1, ANXA6, GRB2, HDGF, HSPA8, MAN2A1, RPL10, RPL12, RPS20, SFPQ, TIMP2, TINAGL1, TJP2, TKT, UBE2M, VCP

Column: 41598_2024_51427_MOESM2_ESM.xlsx-8_ShScr_TMZ_Jensen_Enrichr-Unnamed_505
Caption: DMSO and shMfn1 TMZ cells, respectively, detected in three replicates per condition (Supplementary Dataset **S1**)  Supplementary Dataset S1
Genes (17): ACAA2, ARPC1B, CALR, CBX3, CD81, COBLL1, DCT, DDX5, GALK1, GART, GPS1, RPL12, RPS20, TARDBP, TIMP1, TIMP2, TOLLIP

Column: 41598_2024_51427_MOESM2_ESM.xlsx-8_ShScr_TMZ_Jensen_Enrichr-Unnamed_506
Caption: DMSO and shMfn1 TMZ cells, respectively, detected in three replicates per condition (Supplementary Dataset **S1**)  Supplementary Dataset S1
Genes (17): ACAA2, ANP32B, ANXA1, CALR, CD81, CLTC, COPA, EEF1D, ENG, GPS1, HNRNPD, MPI, NONO, TIMP1, UAP1L1, USO1, YWHAE

Column: 41598_2024_51427_MOESM2_ESM.xlsx-8_ShScr_TMZ_Jensen_Enrichr-Unnamed_507
Caption: DMSO and shMfn1 TMZ cells, respectively, detected in three replicates per condition (Supplementary Dataset **S1**)  Supplementary Dataset S1
Genes (16): AHNAK, ANP32B, ANXA1, ARPC1A, ATP6V1H, HDLBP, HSPA2, ITM2B, MMS19, MPI, PFDN2, TIMM13, TPI1, TSG101, USO1, YWHAB

Column: 41598_2024_51427_MOESM2_ESM.xlsx-8_ShScr_TMZ_Jensen_Enrichr-Unnamed_508
Caption: DMSO and shMfn1 TMZ cells, respectively, detected in three replicates per condition (Supplementary Dataset **S1**)  Supplementary Dataset S1
Genes (17): ANXA2, COMT, EIF2S2, HDLBP, ITM2B, ITM2C, MYH11, NDRG3, OTUB1, PEBP1, PYGM, RPL10, RPL14, SERPINI1, TIMM13, TPI1, YBX1

Column: 41598_2024_51427_MOESM2_ESM.xlsx-8_ShScr_TMZ_Jensen_Enrichr-Unnamed_509
Caption: DMSO and shMfn1 TMZ cells, respectively, detected in three replicates per condition (Supplementary Dataset **S1**)  Supplementary Dataset S1
Genes (17): ANXA2, ANXA4, ATP6V1D, ECM1, EFTUD2, EIF2S1, ELAVL1, HNRNPC, ITM2C, PDXK, PEBP1, PFAS, PSMD14, PVR, RPL12, RPL13, RPL14

Column: 41598_2024_51427_MOESM2_ESM.xlsx-8_ShScr_TMZ_Jensen_Enrichr-Unnamed_510
Caption: DMSO and shMfn1 TMZ cells, respectively, detected in three replicates per condition (Supplementary Dataset **S1**)  Supplementary Dataset S1
Genes (16): AKR7A2, ANXA4, ANXA5, CLIC4, CSRP1, DCTN3, ECM1, EFTUD2, FARSA, GPS1, IGF2R, LASP1, MYH10, PSMD13, RPL13, RPS2

Column: 41598_2024_51427_MOESM2_ESM.xlsx-8_ShScr_TMZ_Jensen_Enrichr-Unnamed_511
Caption: DMSO and shMfn1 TMZ cells, respectively, detected in three replicates per condition (Supplementary Dataset **S1**)  Supplementary Dataset S1
Genes (17): AGA, AKR7A2, ANXA5, CASP8, CLIC4, DDX1, GNAO1, HSPA9, IMPA1, ITPA, KHSRP, NUTF2, PLAU, PTPRS, RPS2, SLC3A2, USO1

Column: 41598_2024_51427_MOESM2_ESM.xlsx-8_ShScr_TMZ_Jensen_Enrichr-Unnamed_512
Caption: DMSO and shMfn1 TMZ cells, respectively, detected in three replicates per condition (Supplementary Dataset **S1**)  Supplementary Dataset S1
Genes (16): AGA, ANXA6, COPB1, FARSB, FDPS, GBE1, GCLC, HSPD1, KIF5B, LRRFIP1, NUTF2, PLAU, PTPRS, RPL18, SERPINB8, TIMM13

Column: 41598_2024_51427_MOESM2_ESM.xlsx-8_ShScr_TMZ_Jensen_Enrichr-Unnamed_513
Caption: DMSO and shMfn1 TMZ cells, respectively, detected in three replicates per condition (Supplementary Dataset **S1**)  Supplementary Dataset S1
Genes (17): ARHGDIA, C1RL, COL5A1, CTSZ, GBE1, GPI, HADHB, KIF5B, MLKL, PLD3, RPL14, RPL18, SERPINB8, SIAE, STRN3, TIMP2, YWHAG

Column: 41598_2024_51427_MOESM2_ESM.xlsx-8_ShScr_TMZ_Jensen_Enrichr-Unnamed_514
Caption: DMSO and shMfn1 TMZ cells, respectively, detected in three replicates per condition (Supplementary Dataset **S1**)  Supplementary Dataset S1
Genes (17): ACACA, ARHGDIA, C1RL, CTSZ, DNPEP, GDI2, GLRX3, GNB2, HADH, HADHB, HSPA4, PYGB, RPL13, SF3B1, SIAE, TIMP1, TUBB2A

Column: 41598_2024_51427_MOESM2_ESM.xlsx-8_ShScr_TMZ_Jensen_Enrichr-Unnamed_515
Caption: DMSO and shMfn1 TMZ cells, respectively, detected in three replicates per condition (Supplementary Dataset **S1**)  Supplementary Dataset S1
Genes (17): ANXA1, ARHGDIB, ATP6AP1, C1RL, CAND1, CAPRIN1, CBX3, CLTC, DTD1, GDI2, OLA1, PDIA3, RPS2, RTN4, SF3B1, TCP1, TUBB2A

Column: 41598_2024_51427_MOESM2_ESM.xlsx-8_ShScr_TMZ_Jensen_Enrichr-Unnamed_516
Caption: DMSO and shMfn1 TMZ cells, respectively, detected in three replicates per condition (Supplementary Dataset **S1**)  Supplementary Dataset S1
Genes (17): AGA, AKR1B1, ANGPTL2, ARHGDIB, ATP6AP2, CAPN2, CLTB, CNN2, DTD1, GNB1, NONO, OLA1, OXCT1, RPL19, TCP1, TMOD3, TPI1

Column: 41598_2024_51427_MOESM2_ESM.xlsx-8_ShScr_TMZ_Jensen_Enrichr-Unnamed_517
Caption: DMSO and shMfn1 TMZ cells, respectively, detected in three replicates per condition (Supplementary Dataset **S1**)  Supplementary Dataset S1
Genes (17): AKR1B1, ANXA2, APLP2, CAPN2, CLTA, CTPS1, DNAJC10, IDH2, NAA25, OSTF1, PAIP1, PEPD, PLIN3, RPL18, RPL19, SDCBP, TKT

Column: 41598_2024_51427_MOESM2_ESM.xlsx-8_ShScr_TMZ_Jensen_Enrichr-Unnamed_518
Caption: DMSO and shMfn1 TMZ cells, respectively, detected in three replicates per condition (Supplementary Dataset **S1**)  Supplementary Dataset S1
Genes (17): ACTR1A, ANGPTL2, ANXA4, DPP7, FARP1, GART, HADH, MAPK1, OSTF1, PAIP1, PEPD, PFAS, RPS3A, SIAE, TBCA, TMOD2, UBE2N

Column: 41598_2024_51427_MOESM2_ESM.xlsx-8_ShScr_TMZ_Jensen_Enrichr-Unnamed_519
Caption: DMSO and shMfn1 TMZ cells, respectively, detected in three replicates per condition (Supplementary Dataset **S1**)  Supplementary Dataset S1
Genes (17): ACTR1A, ANXA11, ANXA5, BPNT1, EIF2S2, ENG, FARP1, GNAS, HADH, HINT1, IMPA1, MAN2A1, PPP2R5D, SF3A1, SF3B1, SH3GL1, TKT

Column: 41598_2024_51427_MOESM2_ESM.xlsx-8_ShScr_TMZ_Jensen_Enrichr-Unnamed_520
Caption: DMSO and shMfn1 TMZ cells, respectively, detected in three replicates per condition (Supplementary Dataset **S1**)  Supplementary Dataset S1
Genes (17): BUB3, COBLL1, CYCS, DTD1, GART, GRN, GSN, HINT1, IGF2R, NUTF2, OXSR1, PCOLCE, SF3A1, SH3GL1, TIMP1, TMOD1, UCHL1

Column: 41598_2024_51427_MOESM2_ESM.xlsx-8_ShScr_TMZ_Jensen_Enrichr-Unnamed_521
Caption: DMSO and shMfn1 TMZ cells, respectively, detected in three replicates per condition (Supplementary Dataset **S1**)  Supplementary Dataset S1
Genes (17): ACTR1B, AGL, ASAH1, CKAP5, GRN, GSN, MYH11, NUDC, PDIA3, PDLIM5, QDPR, RPL19, SAE1, SERPINB8, TMOD1, TRNT1, UCHL1

Column: 41598_2024_51427_MOESM2_ESM.xlsx-8_ShScr_TMZ_Jensen_Enrichr-Unnamed_522
Caption: DMSO and shMfn1 TMZ cells, respectively, detected in three replicates per condition (Supplementary Dataset **S1**)  Supplementary Dataset S1
Genes (17): ACTR1B, AGL, AHNAK, ANXA1, ASAH1, ATP6V1D, COPE, DNM2, GALNT2, GRHPR, GSS, HADHB, NSF, NUDCD2, PAIP1, PDIA3, SDHA

Column: 41598_2024_51427_MOESM2_ESM.xlsx-8_ShScr_TMZ_Jensen_Enrichr-Unnamed_523
Caption: DMSO and shMfn1 TMZ cells, respectively, detected in three replicates per condition (Supplementary Dataset **S1**)  Supplementary Dataset S1
Genes (17): AHNAK, FARP1, GCLC, GSR, GSS, HYAL1, MYH10, NSF, NUDCD2, RPL12, SDHB, SFPQ, SGTA, TMOD3, TPI1, TUBB2A, YWHAE

Column: 41598_2024_51427_MOESM2_ESM.xlsx-8_ShScr_TMZ_Jensen_Enrichr-Unnamed_524
Caption: DMSO and shMfn1 TMZ cells, respectively, detected in three replicates per condition (Supplementary Dataset **S1**)  Supplementary Dataset S1
Genes (17): ANXA11, ANXA4, EEF1D, GSR, HSPA9, HYAL1, KTN1, LAMB1, PDIA6, RPL11, RPL12, SDF4, SF3A1, TCP1, TMOD3, UBA3, YWHAB

Column: 41598_2024_51427_MOESM2_ESM.xlsx-8_ShScr_TMZ_Jensen_Enrichr-Unnamed_525
Caption: DMSO and shMfn1 TMZ cells, respectively, detected in three replicates per condition (Supplementary Dataset **S1**)  Supplementary Dataset S1
Genes (17): ABI1, ANGPTL2, ANXA11, ANXA5, COX6B1, FDPS, GNAS, GSN, HMGB2, HSPA13, KTN1, MAPK14, MYH9, PHGDH, RPL11, SDF4, TRNT1

Column: 41598_2024_51427_MOESM2_ESM.xlsx-8_ShScr_TMZ_Jensen_Enrichr-Unnamed_526
Caption: DMSO and shMfn1 TMZ cells, respectively, detected in three replicates per condition (Supplementary Dataset **S1**)  Supplementary Dataset S1
Genes (17): ABI1, AGL, CYCS, LAMC1, MLKL, NUTF2, PDIA4, PFDN2, PHGDH, QSOX1, RPS15A, SDHA, SOD1, TKT, TRNT1, USO1, ZYX

Column: 41598_2024_51427_MOESM2_ESM.xlsx-8_ShScr_TMZ_Jensen_Enrichr-Unnamed_527
Caption: DMSO and shMfn1 TMZ cells, respectively, detected in three replicates per condition (Supplementary Dataset **S1**)  Supplementary Dataset S1
Genes (17): GART, GSS, HSPA13, HSPA4, LMAN2, NAP1L4, NUCB1, QSOX1, RAC1, SDHA, SDHB, SERPINB8, THOP1, TUFM, UBA1, YBX1, ZYX

Column: 41598_2024_51427_MOESM2_ESM.xlsx-8_ShScr_TMZ_Jensen_Enrichr-Unnamed_528
Caption: DMSO and shMfn1 TMZ cells, respectively, detected in three replicates per condition (Supplementary Dataset **S1**)  Supplementary Dataset S1
Genes (17): CBX3, CHPF, ELAVL1, ENG, GLB1, GSR, MAN2B1, NANS, NUCB1, PDIA6, PLA2G15, PLEC, RAC1, RPS15A, RPS3, SDHB, TCP1

Column: 41598_2024_51427_MOESM2_ESM.xlsx-8_ShScr_TMZ_Jensen_Enrichr-Unnamed_529
Caption: DMSO and shMfn1 TMZ cells, respectively, detected in three replicates per condition (Supplementary Dataset **S1**)  Supplementary Dataset S1
Genes (17): BLMH, CHPF, COX6B1, GALM, GPNMB, GRN, KTN1, NANS, NONO, PDIA6, PLIN3, PROCR, PROS1, RPL14, RPS4X, SPTAN1, USP14

Column: 41598_2024_51427_MOESM2_ESM.xlsx-8_ShScr_TMZ_Jensen_Enrichr-Unnamed_530
Caption: DMSO and shMfn1 TMZ cells, respectively, detected in three replicates per condition (Supplementary Dataset **S1**)  Supplementary Dataset S1
Genes (17): ABI1, ASAH1, CASP8, COX6B1, CTSD, HGS, IDH2, LMAN2, PARK7, PDIA4, PDXK, PROS1, RPS2, SAE1, SPTAN1, SUGT1, TKT

Column: 41598_2024_51427_MOESM2_ESM.xlsx-8_ShScr_TMZ_Jensen_Enrichr-Unnamed_531
Caption: DMSO and shMfn1 TMZ cells, respectively, detected in three replicates per condition (Supplementary Dataset **S1**)  Supplementary Dataset S1
Genes (17): AHNAK, CKB, CLIC1, CTSD, DCTN2, DNAJB11, GART, PARK7, PDIA4, RPL10A, RPS3, SSBP1, TBCA, TUFM, UBE2K, YWHAQ, ZYX

Column: 41598_2024_51427_MOESM2_ESM.xlsx-8_ShScr_TMZ_Jensen_Enrichr-Unnamed_532
Caption: DMSO and shMfn1 TMZ cells, respectively, detected in three replicates per condition (Supplementary Dataset **S1**)  Supplementary Dataset S1
Genes (17): AGA, ATP6AP1, CLIC1, CTSC, EIF2S2, ENG, EOGT, GALK2, IPO7, MVP, NUCB1, PROCR, RPL10A, RPL12, RPL14, SCLY, TUFM

Column: 41598_2024_51427_MOESM2_ESM.xlsx-8_ShScr_TMZ_Jensen_Enrichr-Unnamed_533
Caption: DMSO and shMfn1 TMZ cells, respectively, detected in three replicates per condition (Supplementary Dataset **S1**)  Supplementary Dataset S1
Genes (16): CAD, CHPF, COPE, CTSB, CTSC, GRN, HGS, IGF2R, IPO5, IPO7, LAMA4, MYADM, PROCR, RPL11, RPL15, RPS2

Column: 41598_2024_51427_MOESM2_ESM.xlsx-8_ShScr_TMZ_Jensen_Enrichr-Unnamed_534
Caption: DMSO and shMfn1 TMZ cells, respectively, detected in three replicates per condition (Supplementary Dataset **S1**)  Supplementary Dataset S1
Genes (16): AHNAK, CAP1, CKB, CMPK1, CTSB, DNAJB11, HGS, HSPA13, IPO5, PPP1CB, PROS1, QDPR, RAP1GDS1, RPS3A, SIAE, UBE2M

Column: 41598_2024_51427_MOESM2_ESM.xlsx-8_ShScr_TMZ_Jensen_Enrichr-Unnamed_535
Caption: DMSO and shMfn1 TMZ cells, respectively, detected in three replicates per condition (Supplementary Dataset **S1**)  Supplementary Dataset S1
Genes (16): AGA, CAP1, CCT3, DCTN3, DNAJB11, EOGT, GALK1, GRHPR, IPO9, LDLR, PARK7, PLAA, PPP1CB, PPP2R5D, RPL10, RPS15A

Column: 41598_2024_51427_MOESM2_ESM.xlsx-8_ShScr_TMZ_Jensen_Enrichr-Unnamed_536
Caption: DMSO and shMfn1 TMZ cells, respectively, detected in three replicates per condition (Supplementary Dataset **S1**)  Supplementary Dataset S1
Genes (16): CCT2, CCT3, CFL2, CKAP5, CMPK2, CRMP1, EOGT, GCLC, GSN, IPO9, LGALS3BP, LMAN2, PLAA, RPL10A, RPL12, RPL15

Column: 41598_2024_51427_MOESM2_ESM.xlsx-8_ShScr_TMZ_Jensen_Enrichr-Unnamed_537
Caption: DMSO and shMfn1 TMZ cells, respectively, detected in three replicates per condition (Supplementary Dataset **S1**)  Supplementary Dataset S1
Genes (16): CBR1, CCT2, CFL2, CMPK2, COL5A1, DNM1, GPS1, GSS, IPO7, LAMP2, PLAA, PPIB, PRKCSH, RPS3, SIAE, SLC3A2

Column: 41598_2024_51427_MOESM2_ESM.xlsx-8_ShScr_TMZ_Jensen_Enrichr-Unnamed_538
Caption: DMSO and shMfn1 TMZ cells, respectively, detected in three replicates per condition (Supplementary Dataset **S1**)  Supplementary Dataset S1
Genes (16): CBR1, CMPK2, DNM2, GSR, IPO5, LAMC1, LAMP2, LDLR, PPIB, RPL14, SEC13, STAM2, TFPI, TPD52, UBA3, USO1

Column: 41598_2024_51427_MOESM2_ESM.xlsx-8_ShScr_TMZ_Jensen_Enrichr-Unnamed_539
Caption: DMSO and shMfn1 TMZ cells, respectively, detected in three replicates per condition (Supplementary Dataset **S1**)  Supplementary Dataset S1
Genes (16): DBNL, GNAS, GSN, MAP2K1, PPIB, PPID, PPP1CB, RPS2, SEC13, SFPQ, STAM2, STRN3, TIMM13, TPD52, TUBB4B, YBX1

Column: 41598_2024_51427_MOESM2_ESM.xlsx-8_ShScr_TMZ_Jensen_Enrichr-Unnamed_540
Caption: DMSO and shMfn1 TMZ cells, respectively, detected in three replicates per condition (Supplementary Dataset **S1**)  Supplementary Dataset S1
Genes (16): AGT, ATP6V1A, CKB, CYCS, DBNL, DNPEP, EEF1D, ELAVL1, GAA, GSS, IPO9, MAP2K1, PPID, RPL14, STAM2, USP5

Column: 41598_2024_51427_MOESM2_ESM.xlsx-8_ShScr_TMZ_Jensen_Enrichr-Unnamed_541
Caption: DMSO and shMfn1 TMZ cells, respectively, detected in three replicates per condition (Supplementary Dataset **S1**)  Supplementary Dataset S1
Genes (16): AGA, AKR1A1, ATP6V1A, ATP6V1B2, CDH2, DDX6, FAM120A, GAA, GSR, LMNB1, PPID, RPL13, RPS7, SULF2, UBA1, USP5

Column: 41598_2024_51427_MOESM2_ESM.xlsx-8_ShScr_TMZ_Jensen_Enrichr-Unnamed_542
Caption: DMSO and shMfn1 TMZ cells, respectively, detected in three replicates per condition (Supplementary Dataset **S1**)  Supplementary Dataset S1
Genes (16): AKR1A1, ATP6V1A, CFL2, DDX6, ERP44, MAN2B1, MYH9, NAA25, RBM3, RHOG, RPL15, RPS2, RPS7, RPS8, RTN3, TUBB4B

Column: 41598_2024_51427_MOESM2_ESM.xlsx-8_ShScr_TMZ_Jensen_Enrichr-Unnamed_543
Caption: DMSO and shMfn1 TMZ cells, respectively, detected in three replicates per condition (Supplementary Dataset **S1**)  Supplementary Dataset S1
Genes (16): ABI1, AGA, AGT, BLMH, CACYBP, CASP8, DDX6, IDI1, LAMP2, PDLIM5, PFDN2, RHOG, RPS6, RPS8, RTN3, SIAE

Column: 41598_2024_51427_MOESM2_ESM.xlsx-8_ShScr_TMZ_Jensen_Enrichr-Unnamed_544
Caption: DMSO and shMfn1 TMZ cells, respectively, detected in three replicates per condition (Supplementary Dataset **S1**)  Supplementary Dataset S1
Genes (16): CA6, CACYBP, ERP44, IDI1, LDLR, NUCB1, PGD, RHOC, RPL18, RPS6, RRM2, RTN3, SAE1, TPD52, USP14, VCP

Column: 41598_2024_51427_MOESM2_ESM.xlsx-8_ShScr_TMZ_Jensen_Enrichr-Unnamed_545
Caption: DMSO and shMfn1 TMZ cells, respectively, detected in three replicates per condition (Supplementary Dataset **S1**)  Supplementary Dataset S1
Genes (16): ABI1, CAMK2D, COPB2, DDX5, GALK2, GSN, IDI1, ILF2, LAMB2, LAMTOR3, MAP2K1, PGD, RHOC, SIAE, UCHL3, YWHAG

Column: 41598_2024_51427_MOESM2_ESM.xlsx-8_ShScr_TMZ_Jensen_Enrichr-Unnamed_546
Caption: DMSO and shMfn1 TMZ cells, respectively, detected in three replicates per condition (Supplementary Dataset **S1**)  Supplementary Dataset S1
Genes (16): COPB2, COPE, DCTN2, GSS, HSPA1A, ILF2, ILF3, LAMB1, NUCB1, PSMD12, RENBP, SF3B1, UCHL3, USP5, VCP, YWHAH

Column: 41598_2024_51427_MOESM2_ESM.xlsx-8_ShScr_TMZ_Jensen_Enrichr-Unnamed_547
Caption: DMSO and shMfn1 TMZ cells, respectively, detected in three replicates per condition (Supplementary Dataset **S1**)  Supplementary Dataset S1
Genes (16): COPA, DCTN1, DTD1, GLRX3, GSR, ILF3, LAMTOR3, NUCLEOLIN, POGLUT1, PSMD12, RENBP, RHOA, RPS7, SOD1, UBE2M, VCP

Column: 41598_2024_51427_MOESM2_ESM.xlsx-8_ShScr_TMZ_Jensen_Enrichr-Unnamed_548
Caption: DMSO and shMfn1 TMZ cells, respectively, detected in three replicates per condition (Supplementary Dataset **S1**)  Supplementary Dataset S1
Genes (16): APRT, ATP6AP1, COPA, CSF1, ERP29, GALNS, MVP, NUCLEOLIN, PICALM, POGLUT1, PSMD12, RHOA, RPL19, RPS8, TSG101, TUBB4B

Column: 41598_2024_51427_MOESM2_ESM.xlsx-8_ShScr_TMZ_Jensen_Enrichr-Unnamed_549
Caption: DMSO and shMfn1 TMZ cells, respectively, detected in three replicates per condition (Supplementary Dataset **S1**)  Supplementary Dataset S1
Genes (16): AGT, APRT, COPA, CSF1, DCTN3, DCXR, ERP29, FKBP9, GALK1, NDRG3, NME1, PAIP1, PROS1, RPS6, TSG101, XPNPEP1

Column: 41598_2024_51427_MOESM2_ESM.xlsx-8_ShScr_TMZ_Jensen_Enrichr-Unnamed_550
Caption: DMSO and shMfn1 TMZ cells, respectively, detected in three replicates per condition (Supplementary Dataset **S1**)  Supplementary Dataset S1
Genes (16): CAD, CLSTN1, FARP1, FKBP4, FKBP9, GLB1, LGALS3BP, NDRG3, NME1, PGD, PKD1L1, PROS1, PSMD14, SULF2, TSG101, UGDH

Column: 41598_2024_51427_MOESM2_ESM.xlsx-8_ShScr_TMZ_Jensen_Enrichr-Unnamed_551
Caption: DMSO and shMfn1 TMZ cells, respectively, detected in three replicates per condition (Supplementary Dataset **S1**)  Supplementary Dataset S1
Genes (16): ATP1A2, ATP6AP2, CLSTN1, ERP44, FKBP3, FKBP4, ILF2, NAA15, NDRG3, PARK7, PRKCSH, PSMD13, PSMD14, RAP2B, SF3A1, UGDH

Column: 41598_2024_51427_MOESM2_ESM.xlsx-8_ShScr_TMZ_Jensen_Enrichr-Unnamed_552
Caption: DMSO and shMfn1 TMZ cells, respectively, detected in three replicates per condition (Supplementary Dataset **S1**)  Supplementary Dataset S1
Genes (16): ABI1, CTPS1, CTTN, CUL5, DDX1, FKBP3, GSN, ILF3, LAMC1, MAT2B, PARK7, PSMD13, PSMD14, RAP2B, RPL10A, SUGT1

Column: 41598_2024_51427_MOESM2_ESM.xlsx-8_ShScr_TMZ_Jensen_Enrichr-Unnamed_553
Caption: DMSO and shMfn1 TMZ cells, respectively, detected in three replicates per condition (Supplementary Dataset **S1**)  Supplementary Dataset S1
Genes (16): ABCE1, AGL, ATP1A1, CANX, COPB1, CTTN, CUL5, DDX1, GLO1, NUCB1, NUCLEOLIN, PPP1CB, PSMD13, RPL10A, RPS3A, YBX1

Column: 41598_2024_51427_MOESM2_ESM.xlsx-8_ShScr_TMZ_Jensen_Enrichr-Unnamed_554
Caption: DMSO and shMfn1 TMZ cells, respectively, detected in three replicates per condition (Supplementary Dataset **S1**)  Supplementary Dataset S1
Genes (15): CANX, COPB1, DDX1, ELAVL1, ERP29, FBLN1, GLO1, GSS, LAMTOR3, NPEPPS, PPP1CB, PPP2R5D, THBS1, UBR4, UFC1

Column: 41598_2024_51427_MOESM2_ESM.xlsx-8_ShScr_TMZ_Jensen_Enrichr-Unnamed_555
Caption: DMSO and shMfn1 TMZ cells, respectively, detected in three replicates per condition (Supplementary Dataset **S1**)  Supplementary Dataset S1
Genes (15): ALDOC, CKAP5, COPB1, CUL1, FBLN1, FKBP9, GSR, HSPA1A, HSPD1, LMNB1, NDRG1, NPEPPS, TUBB6, UBR4, UFC1

Column: 41598_2024_51427_MOESM2_ESM.xlsx-8_ShScr_TMZ_Jensen_Enrichr-Unnamed_556
Caption: DMSO and shMfn1 TMZ cells, respectively, detected in three replicates per condition (Supplementary Dataset **S1**)  Supplementary Dataset S1
Genes (15): ALDOC, CUL1, DNM2, FBLN1, FKBP4, KTN1, MRI1, NAGLU, NDRG1, PABPC1, PLD3, POGLUT1, RBM3, STRN3, TUBB6

Column: 41598_2024_51427_MOESM2_ESM.xlsx-8_ShScr_TMZ_Jensen_Enrichr-Unnamed_557
Caption: DMSO and shMfn1 TMZ cells, respectively, detected in three replicates per condition (Supplementary Dataset **S1**)  Supplementary Dataset S1
Genes (15): ABI1, ACACA, ALDOB, CASP8, CSF1, FKBP3, LAMP1, MRI1, NAGLU, NDRG1, PABPC1, PDLIM1, PHB1, PLD3, RCN1

Column: 41598_2024_51427_MOESM2_ESM.xlsx-8_ShScr_TMZ_Jensen_Enrichr-Unnamed_558
Caption: DMSO and shMfn1 TMZ cells, respectively, detected in three replicates per condition (Supplementary Dataset **S1**)  Supplementary Dataset S1
Genes (15): ACACA, ALDOB, BAG6, CA6, CAND1, CDH2, CUL5, LAMP1, MFGE8, PHB1, PLD3, PROS1, RTN4, SFPQ, ZYX

Column: 41598_2024_51427_MOESM2_ESM.xlsx-8_ShScr_TMZ_Jensen_Enrichr-Unnamed_559
Caption: DMSO and shMfn1 TMZ cells, respectively, detected in three replicates per condition (Supplementary Dataset **S1**)  Supplementary Dataset S1
Genes (15): ACACA, BAG6, CDH2, CLSTN1, CNN3, DCT, EEF1E1, GLO1, GUSB, MFGE8, NAA25, NUCB1, RTN4, STIP1, TUBB3

Column: 41598_2024_51427_MOESM2_ESM.xlsx-8_ShScr_TMZ_Jensen_Enrichr-Unnamed_560
Caption: DMSO and shMfn1 TMZ cells, respectively, detected in three replicates per condition (Supplementary Dataset **S1**)  Supplementary Dataset S1
Genes (15): ALDOA, CFL2, CHPF, CNN2, EEF1D, EEF1E1, FBLN5, KLC2, MAPK1, PARK7, RTN4, STIP1, TUBB3, UBR4, YWHAG

Column: 41598_2024_51427_MOESM2_ESM.xlsx-8_ShScr_TMZ_Jensen_Enrichr-Unnamed_561
Caption: DMSO and shMfn1 TMZ cells, respectively, detected in three replicates per condition (Supplementary Dataset **S1**)  Supplementary Dataset S1
Genes (15): ALDOA, BUB3, CD44, CFL1, CFL2, CNN3, CUL1, FBLN5, KLC2, MYH9, PROS1, PSAP, RPL10A, SDCBP, YWHAH

Column: 41598_2024_51427_MOESM2_ESM.xlsx-8_ShScr_TMZ_Jensen_Enrichr-Unnamed_562
Caption: DMSO and shMfn1 TMZ cells, respectively, detected in three replicates per condition (Supplementary Dataset **S1**)  Supplementary Dataset S1
Genes (15): CD44, CFL1, CNN2, CNN3, DPP7, ESD, GLRX3, LAMP2, MRI1, PARK7, PFDN2, PPP1CB, PSAP, RAB7A, SNCA

Column: 41598_2024_51427_MOESM2_ESM.xlsx-8_ShScr_TMZ_Jensen_Enrichr-Unnamed_563
Caption: DMSO and shMfn1 TMZ cells, respectively, detected in three replicates per condition (Supplementary Dataset **S1**)  Supplementary Dataset S1
Genes (15): ABCF1, CALD1, CNN2, DCXR, ESD, GYG1, LAMP2, NAPA, NPEPPS, OTUB1, PHB1, RAB7A, RPL10A, SDCBP, TPR

Column: 41598_2024_51427_MOESM2_ESM.xlsx-8_ShScr_TMZ_Jensen_Enrichr-Unnamed_564
Caption: DMSO and shMfn1 TMZ cells, respectively, detected in three replicates per condition (Supplementary Dataset **S1**)  Supplementary Dataset S1
Genes (15): BAG6, BZW1, CAD, DPP7, GYG1, IFNAR2, MAN2A1, NAPA, PLEC, PLXNA1, RRM2, SDCBP, STX12, TPR, TUBB6

Column: 41598_2024_51427_MOESM2_ESM.xlsx-8_ShScr_TMZ_Jensen_Enrichr-Unnamed_565
Caption: DMSO and shMfn1 TMZ cells, respectively, detected in three replicates per condition (Supplementary Dataset **S1**)  Supplementary Dataset S1
Genes (14): ATP6AP2, COBLL1, CSTB, DPP7, IGFBP7, IPO7, LAMB2, MAN2A1, NAGLU, PDXK, PLXNA1, RAB2A, STIP1, STX12

Column: 41598_2024_51427_MOESM2_ESM.xlsx-8_ShScr_TMZ_Jensen_Enrichr-Unnamed_566
Caption: DMSO and shMfn1 TMZ cells, respectively, detected in three replicates per condition (Supplementary Dataset **S1**)  Supplementary Dataset S1
Genes (14): COBLL1, CSTB, DCTN2, IGFBP7, IPO5, KLC2, LAMB1, LAMP1, MAN2A1, MAP2K1, PCNA, PLTP, RPS3A, UAP1L1

Column: 41598_2024_51427_MOESM2_ESM.xlsx-8_ShScr_TMZ_Jensen_Enrichr-Unnamed_567
Caption: DMSO and shMfn1 TMZ cells, respectively, detected in three replicates per condition (Supplementary Dataset **S1**)  Supplementary Dataset S1
Genes (14): AHCY, ATP6V1H, CDH2, COBLL1, DCTN3, PCNA, PLTP, PPP1CB, PPP2R5D, PSAP, RPS9, SOD1, TRAPPC3, UAP1L1
